Paper: PMC11799644
Source: Rummagene, which extracts columns of genes from supplementary tables. Genes are given as human symbols even where the study used another organism, and not in the table's order.

Column: OpenVetJ-14-3317.nxml-Table_1-Antibody; OpenVetJ-14-3317.nxml-Table_3-Reference
Genes (8): PTPRC, ITGA6, THY1, ANPEP, CD9, PROM1, NT5E, CD44

Column: OpenVetJ-14-3317.nxml-Table_2-Gene
Genes (11): COL2A1, NANOG, CDKN1A, BMP2, SPP1, LPL, SOX2, TP53, GAPDH, SOX9, RUNX2
